Paper: PMC6333966
Source: Rummagene, which extracts columns of genes from supplementary tables. Genes are given as human symbols even where the study used another organism, and not in the table's order.

Column: crt-2018-103.nxml--5_-Gene
Caption: FTs (PPP2CA–SKP1, CTNNBIP1–CLSTN1, AKAP13–PDE8A, and NFATC3–PLA2G15) and two inter–chromosomal FTs (FZD2–RPS24 and KRT8–PKM2) remained (**Table 1**)  In-frame fusion transcript candidates in the 28 colon cancer cell linesSKP1CLSTN1PDE8APLA2G15RPS24PKM2
Genes (6): FZD2, CTNNBIP1, AKAP13, PPP2CA, NFATC3, KRT8

Column: crt-2018-103.nxml--3_-Gene
Genes (6): PLA2G15, CLSTN1, SKP1, PKM, PDE8A, RPS24
